Paper: PMC5294935
Source: Rummagene, which extracts columns of genes from supplementary tables. Genes are given as human symbols even where the study used another organism, and not in the table's order.

Column: v1.xml-Table_2-Gene
Genes (8): ABCA12, ABCA2, ABCA4, ABCC1, ABCC4, ABCC6, ABCG1, SLC22A5
